Paper: PMC13240661
Source: Rummagene, which extracts columns of genes from supplementary tables. Genes are given as human symbols even where the study used another organism, and not in the table's order.

Column: v1.xml--Gene
Genes (8): C3 SLC27A2 FABP1 FABP3 FABP5 SLC27A4 FABP4 SLC27A6
